Paper: PMC12350364
Source: Rummagene, which extracts columns of genes from supplementary tables. Genes are given as human symbols even where the study used another organism, and not in the table's order.

Column: Table1.xlsx-工作表1-SLC5A1
Genes (123): ABCB11, ADCY1, ADRA1A, ADRA1D, ADRA2A, ADRA2B, ADRA2C, APP, ATP1A1, BAX, BCL2, BCL2L1, BECN1, CA14, CA9, CAPN1, CASP3, CASP9, CAT, CCKAR, CCKBR, CCL2, CD22, CDC25B, CHUK, CTSB, CTSD, CYP2D6, DDOST, DNMT1, DRD1, DRD2, DRD3, ECE1, EPHX2, F2, FDFT1, FKBP1A, GALR3, GLI1, GLRA1, GLRA2, GPBAR1, GRB2, HDAC1, HDAC6, HDAC8, HLA-A, HSD11B1, HSD11B2, HSP90AA1, HTR1B, HTR2A, HTR2B, HTR2C, HTR6, IGF1R, IKBKB, IL10, IL1B, IL6, IMPDH1, IMPDH2, INSR, ITPR1, KCNH2, LCK, LGALS3, LGALS4, LGALS8, LGALS9, LIPC, LIPG, LNPEP, LTB4R, MAGI3, MAPK1, MAPK3, MAPK8, MLNR, MMP1, MMP13, MMP8, NFKBIA, NR1H4, NR2F2, OPRD1, OPRK1, P2RY12, PDYN, PLA2G1B, PLCG1, PLG, PPM1A, PRKCD, PRKCE, PRKCG, PRKCH, PRKCQ, PTAFR, PTGS2, PTPA, PTPN2, PTPRA, PTPRC, RELA, REN, RORC, RRM1, S1PR2, SLC28A2, SLC2A1, SLC5A2, SQSTM1, SRC, STAT3, TACR2, TLR9, TNF, TOP1, TRPV4, TYMS, VDR
